Paper: PMC8364696 (part 1 of 3)
Source: Rummagene, which extracts columns of genes from supplementary tables. Genes are given as human symbols even where the study used another organism, and not in the table's order.

Column: 12864_2021_7909_MOESM3_ESM.xlsx-Sheet1-Gene
Caption: filter a list for expression above 0 TPM in any immune cell type (Table **S3**)  Additional file 3: Table S3. IEI Candidate Genes with Average in all Immune Cells > 0 TPM Filter
Genes (2292): SMYD3 AKT1 SDK1 TOLLIP DPYSL2 KLK2 ZNF721 RNF11 PKMYT1 SOD2 RSF1 SEMA3C PIK3C2B CDKN2A TGM2 CAB39 SSTR2 ISG20 PDLIM5 ABCC1 KIAA1217 CRIPTO YWHAH NCK2 TAGLN PRR5 USP1 H3C3 GRB10 AFDN BTBD1 NUMB FGF8 GPATCH2 MAP4K3 ITPR1 APOL6 CCND1 KSR1 RACK1 MICA UBR3 MAP2K1 CR2 CANX DYRK1A TNFSF13B ACTA1 ENAH ARHGAP12 CPEB4 PLAUR ZNF19 NQO2 ITGA5 RAD9A ZNF777 EXOC6 PARP9 HSF1 STAT6 LAP3 MAPKAPK3 CEBPA SLX4IP BAX CHMP4C RNF216 PARP10 SNTA1 GADD45B ETV3 PEA15 TXNIP NOS1 TAX1BP1 MLLT3 RHBDD2 RCC2 PDGFB ZNF367 CDK19 MMP13 ZNF302 PRKCZ MICALL1 SMAD4 MOB1A ARID1B CCDC91 ARHGAP15 KAT2B CDC50A C4BPA MAVS FAF1 EXOC4 SPRY1 MEIS1 FAM78A FGF14 UQCC1 TLR6 SBNO2 CAMK2B TAB3 TRAF5 GRIK2 DNAJC5 KCTD1 TNIP3 ELK1 SULF2 TBC1D31 CYRIB MARCHF10 PIK3AP1 UVRAG TBC1D5 CHST15 ZNF140 ATXN1 ZNF84 GABBR2 TNFSF4 OTUB1 CSNK2B MECOM ALDH1A2 FRMD3 DAB2 KDM4C PLN PSMD1 NEK2 IFITM1 WASF2 KAT8 LYN CD28 WASL NSMAF RRM2B JAM3 HMGA1 EHD1 ESR2 TTC1 FCGR1A HIVEP1 STRADB CXCL11 TLK1 PRKACA PCBP2 ST3GAL1 IL15RA PHLPP2 KTN1 MUC1 DIABLO AMOTL1 GNAI2 PON2 GAS7 PIK3CA CASZ1 MPG ANGPT2 CDC25A TCEAL1 F5 FAM111A AKAP12 PHLDA3 TNS3 TRAPPC9 CDC37 CHN2 HTT KCNK1 CTSL RACGAP1 SCN3B CX3CL1 SMURF2 EBI3 FGFR4 PIAS3 PLAC8 DUSP19 CHI3L1 YY1 VAV3 CDK16 ZNF680 ZNF860 OPRM1 ZNF596 CDK6 MAST4 EIF2AK4 SIGLEC10 GIT1 PPP1CB PARP1 JUNB PIK3C3 DPP4 CCR2 ITGB3 SH3TC1 CDK9 GTF2H1 FDXR PPARG ARHGAP6 LATS1 RAD18 PRLR PTK6 S100A9 ZNF230 MAP4 TRIM55 TRIM28 CXCL1 PERP PELI3 TG CIC RIPOR2 SVIL ZNF282 SLC12A8 MAPK12 TNF BIRC2 IFITM3 ING1 PTAFR TOP1 YBX3 GNA11 ABCB1 PRKG1 CD22 TBP RIPK3 IER5 PPP3R1 ADAR RAPGEF1 HIVEP3 ADD2 GRK5 KLF2 FRMD5 NFATC2 CCRL2 KCNJ15 TRIAP1 MAP4K1 RAD1 PROX1 CDC7 CCND2 RCN1 EMCN MAP3K8 PNPLA8 DTNA TBCA SMURF1 SRPK1 AHSA1 AR CCNA2 RPS27A BMI1 MARCKS SESN1 NUMBL KEAP1 TRIM21 ITGAX PLAGL1 TGFA CD48 GPR146 BARD1 AGFG2 ZNF331 PKM ROR2 SQSTM1 AKAP8 TBC1D1 AUTS2 OAS2 CXCL9 TUBA1C RNF8 MAST2 CHD2 AREG MSC UBR1 EZR ZNF385D PLD2 ITGB4 KLRC1 CDK2 IL27 PPP2R2A TUB BBC3 MARK2 VMP1 PTGFR DAPK3 KHDRBS1 NME7 LTB APC SYNE2 AAK1 SSBP2 RAD17 CD93 PDK1 MYBL2 KAT6B EEF1A1 ZNF419 TLR2 BCL2 MAPK14 RGS12 DDX60L TAOK1 FBXW11 GNA15 SERTAD2 TBC1D2B RUNX2 FEN1 FOXC1 CBL POLR1A AXIN1 HM13 METTL9 PAK3 VIM XPC GPC3 HIPK3 CFL1 NUP153 CKS1B EGF TRAF6 CAMK2D RAB3GAP2 ZNF354A PDE4B VHL MYB CXCL5 HLA-DOB SCMH1 MDK PPP2CB TCF12 RXYLT1 SOCS4 MST1R ID3 RUNX3 CXCR5 OSBPL3 GTF2I IFI35 KMT5A MICAL2 NXN RAC1 TNRC6B YWHAB PLSCR2 PEG3 ATP11C CDC42BPB SAMSN1 CUBN MARCHF3 PHACTR2 PPL ZEB2 SBF2 DUSP10 SRF SHB CLSPN VWF RHBDF2 ERG SMC1A SIK2 PCBP4 DCP1B MKNK1 FOXO3 SERPINE1 CALM1 EPS8 CD14 ZNF267 TFEB CASP8AP2 RUNX1 HSPA1A FCRL5 LSAMP FKBP1A DIAPH1 NR4A2 ASAP1 PLD1 PRDM16 DHX58 SLCO3A1 ZSWIM6 GAB2 SIAH1 PRP4K MAP2 NIBAN1 CDKN3 PTPA PLSCR1 ECSIT OSBPL9 OSM EPB41L3 ANKRD44 APAF1 ITGA6 PPP1R1B SH2B2 CDKN1A TKT DMAP1 PHACTR4 GSAP DUSP16 HLA-E PBX1 CCNG1 IRF5 UBB DYRK2 H2BC3 CCR1 CEP128 CDC20 CLIP2 XRCC5 IL18 PPP1R13L ZNF251 CTCF THBS1 LHFPL2 RAB31 EPAS1 CRLF2 CHN1 UPP1 EXT1 N4BP1 NCOA3 NUAK2 GULP1 TRADD ANXA4 HMCN1 BCAT1 ZNF398 EIF4B CUL1 SPTBN1 ARID3A HAMP CALR HABP4 PALLD GNAI3 ARHGDIB ARHGAP24 GSE1 MAFG PDGFC VEGFA SLC8A1 RHOF SCARB1 PPP1R12A EDN1 KIR3DL1 CCAR2 MYCBP2 MOV10 JMJD1C TSC2 MOB1B CCL20 ARHGAP42 DNM2 CLC HIF1A CMKLR1 MED4 GNRHR LUZP2 SEMA6A TENT4A CMTR1 ACTN1 TYMS PTK7 ETV6 EFNA5 MAF1 MSH2 APOBEC3D NUAK1 PWP2 OSBPL10 TERF1 KLF6 CCR4 UBC ENPP2 ZNF496 ZNF630 SMARCA4 RPS27L SUMO1 PECAM1 MAX MARK3 SLC9A1 FMR1 PTPRH RPL39L PCNA CLIC2 APEX1 FGF1 YWHAZ NTRK2 ACVRL1 DBI JUND MAGI2 EP300 STAT4 CD36 TP73 FOXN3 EP400 TXNRD1 PRKCA P2RY6 CAT MACROD2 AHNAK ZNF343 JUN TNC GNAZ ANKS1B KIT CCNG2 PLK3 HLA-DRA ERCC1 TP63 FBXO31 AXL ZNF157 EIF3H CREBBP HDAC6 NOLC1 PTPN7 MAP3K5 SH2D2A BRD8 TLR1 CCNA1 DIPK2B DAXX PLCB2 MRE11 NR1H2 VEPH1 CDH13 SERPINB1 REV3L GNAS HOXA9 GNB3 STAT5A ADRB2 TLR5 ITGA9 PPP1R9B TBL1XR1 DUSP1 RBM47 CREM FOXM1 UST ROCK2 RGCC SORBS1 MBP MAT2A NEK7 DTX1 OCLN PPM1G AEN DBNL VDR TIPE1 TNFRSF10A HLA-DQA1 FRY DLG2 RDX ROCK1 CYLD NOTCH2 PLEKHA7 HNRNPU UBE2N MTOR VPS13D CXCL12 PRKAG2 STARD13 ITGAL GLI1 SPAG9 ADCY7 CRK NME1 ZNF746 PPFIA2 LMNA BECN1 PPP2R5A AMBRA1 TBC1D4 ZNF567 SGK3 UBA52 DAAM1 LIPA GPD2 CRMP1 VWA5A MTHFD1L MYO18A PSEN1 FMN1 FURIN CCL17 MCC GFAP NUCLEOLIN ARHGAP25 SP140L CD58 CCL19 ZNF205 ZNF112 SLC2A4 IL3RA PDK2 CD33 PLK2 STK38 IL13RA1 USP9X ZNF200 PTP4A1 POU2F2 HCFC1 BACE1 LAPTM4B PTPRM IQSEC1 ZNF417 FAM13A ZNF519 NEDD9 PAX8 KLRD1 CAPN1 NSD1 GOLPH3 CEBPB VPS33B ZNRF1 PACRG ATP2A2 PPP3CA EPHA2 ELF5 CD68 MKI67 CCND3 RCHY1 PTK2B ITGAV ALOX5 MAP2K6 FRMD4B EEF2K HLA-DMA AKAP13 MTMR9 EPCAM DVL1 PMP22 CABLES1 TSPAN9 HSPB1 GALNT10 RARG S100A11 RRAS DYM MAP4K5 NCK1 OPTN NEDD4L IFI16 KHDRBS2 RSAD2 CDKN1B MAP2K5 NAA35 DLC1 PTX3 ZNF418 VAC14 OXSR1 MYBPC3 ARVCF GRB2 CTNNA1 TAF1 PLK1 CD44 TNS1 MAPK3 ESYT2 BLVRA RXRA ZNF670 BTC VCP OLR1 NFASC GRK2 RREB1 RBX1 ULK1 BCL3 SRC IFNG LAMB2 HLA-DRB4 SLC37A1 IQGAP2 H2AC17 HCK LIMK1 SPOCK1 FLNB NEK9 GNB5 SEMA4D CTSD MAN1A1 DUSP7 CDK7 MRTFA ROR1 PCK2 SYNE1 PLXNA1 ABCC4 IL5 MLH1 BANP AKT3 BTG3 NTRK3 RARA FYB1 BAK1 RANGAP1 F2R BHLHE40 RHEBL1 PLB1 SAA2 UBE2L3 BCL2A1 CTBP1 SCAF11 TXN NOL3 BCOR ST3GAL2 PDE7A FRYL IL17D PDGFA MED28 SEC14L1 TYROBP PRUNE2 ITGB1 FRS2 HDAC1 RFTN1 HNRNPK F8 RASGEF1B SMCO4 HLA-DPA1 CSF2 ARB2A NIBAN2 UHRF1 IL1B PLXNC1 EI24 WWTR1 CTSG GRN PARD6A JAG1 HNRNPUL1 PIM3 ELAPOR2 RCAN1 CDC42 TNFRSF10C CASP2 SIRPA GPR132 RIN2 ANXA1 SORBS2 HBP1 IL4 COPS6 IER3 HIVEP2 KNG1 RB1 PGF CD80 BID ZNF263 SKP2 PPP1CC TPCN1 CCR3 CASP4 CDKN1C NR2F6 NCOA2 TRIB3 BCL6 STXBP6 FHIT RAP2A TSNARE1 PPP5C RABGGTA KLF9 SUGCT DOK1 FOXJ3 TIE1 ANKRD11 COP1 ZNF599 ZNF529 ZNF124 SNX25 RBPMS RALGDS S100A4 DUSP4 GPX1 KHSRP SMAD1 LRP6 RPGRIP1L PPP2R5C VCAN DPYD ITPR2 PPP6C GADD45G PPM1A MCTP1 ACTA2 TCF7 DUSP5 HTRA2 RPL13 ZNF589 ZNF546 TIAM2 FOXP1 GDF9 MYLK PAG1 TFF3 IGF2R TLR4 PHB1 APBB1 HLA-DOA EPB41L2 DOCK5 SIVA1 HOXB7 DGKG MGLL ZNF114 CYP24A1 IFNB1 LEPR STK39 NEDD4 NCOA7 MR1 PRKCQ KAT2A MKNK2 ZNF613 FCER1A PIDD1 TOX2 SPATS2L SH3BP5 KLF7 PA2G4 MVP ESR1 PTTG1IP ZNF689 PEBP1 GRK6 OPRD1 RIN1 ALDH1A3 TEAD2 XPO1 SLC22A23 PPP1R15A CAPN2 HLA-DQB1 XXYLT1 NCAM1 NHERF1 FASLG NMI STK3 SLC25A37 NDST1 PSEN2 EPHB2 PKIA TRH GNAI1 CFAP46 CCNE2 RBAK DAPK2 HMOX1 ZNF41 USF1 BTG1 S100A6 AP3S2 MERTK ADD3 ZNF365 STK40 VCAM1 IL2 ABL2 PLEKHA2 FYN FGFR1 CYTH4 RPS6KB1 GALNT2 DNMT1 TGFBR3 ZNF107 TNFRSF25 TRIM25 TLE4 RIGI CDK4 TRAF1 VEGFB MAF MAP4K4 ZMIZ1 ZNF764 DLG1 ERBB2 CISH PLEC SDC2 SELP ASH2L CDK14 KAT6A ERBB3 ELAVL1 GLS VPS8 WWC1 SMPD3 CUX1 FTO SSH1 ZNF222 SSBP3 TRIM24 HERC1 G3BP1 RB1CC1 FGFR2 DTNB ATP8B4 DENND1A WNK1 PHLPP1 KYNU TNFRSF10B LDB2 MDM4 SLIT3 IFIT1 SLC44A3 ALPL NOXA1 ITGA3 FCGRT AIFM2 ELF3 LIMD1 HMGB1 ARHGAP1 AFF1 MAP2K2 EZH2 CCR7 AURKA ZNF81 FGGY CD274 RGS16 LMO2 E2F2 RIN3 CSNK1A1 EIF2AK1 BAG1 FPR2 MCPH1 IRF1 SERPIND1 SCAPER TRIO RAD50 VGLL4 TNFRSF21 DBF4 DPM1 KDM2A RTN4 PTPRE LCP2 PRKCH IL15 SLK ATF3 UTRN PTPN6 CCR5 TEK PTPN13 TRPV1 TSPAN3 ATG7 MDC1 THADA CD83 CTNNB1 CCDC57 ZFP36L1 LGALS3 COL27A1 PLEKHO1 GRAMD1B IL1R1 APH1A S100B E2F3 CXCL8 INPP4A HOOK2 AKT1S1 NFYB GATAD2A ENOX2 MAP3K1 ZNF12 RPS19 MAP3K20 NRP2 LEF1 CSNK1D HLA-DRB5 ZNF169 ZBTB7B CDC34 LAMC1 MARCHF1 NR1D1 ZNF268 RIPK2 TRAF4 ANO6 STAG1 DDR1 TAFA2 SMC3 TP53AIP1 MYOF LRP1B ZNF333 FUS TAOK3 SESN2 BCAR3 LTK DCDC1 CCDC12 KLF11 AEBP2 CASP3 HTR6 TNFAIP8 ZFYVE9 CALD1 JADE2 PDGFRA XAF1 EIF2AK2 KDM5A PLA2G4A STK10 PDZRN3 DVL3 DMXL2 GLIPR2 ITGA11 DOCK4 WDFY3 HMGN1 TGFB2 INPP5D KLHL6 PRDX1 H2AC20 KLF4 SGMS1 TLE1 WARS1 CD69 CSNK2A1 CSN1S1 NOS3 S100A2 SP2 FBXO11 PRMT5 PXN EFHC1 RASSF1 LASP1 HNRNPR NRG1 MBNL1 CDC14A RASSF4 PLCB4 GSTP1 TGFB1I1 CALM2 PIM2 PBK NGFR BDKRB2 IQGAP1 MAPKAPK5 DDIT4 GZMB PTGS2 UIMC1 GPR107 APP PRODH CD4 ELL RPA2 INSR IL23A CLEC16A TP53RK MCF2L ACP1 BMPR1B CCNH RHOA HNRNPL ZNF254 CEP85L CCM2 SOX6 PHACTR1 MYO9B GNA13 AURKB AMPD3 GAPDH DHRS3 BTN2A1 ACVR1 GRAMD1A TRIM56 KDM1A NOTCH1 TERF2 CBS DNM1L ZNF782 ARHGEF7 HGF EPHA1 POLA2 HERC2 CD2 LRIG1 DUSP26 EARS2 VPS53 ZNF425 MAPK8IP1 BTN3A2 BCL11A SUSD1 NCOA1 NR3C1 IMMP2L MTHFR ECE1 CDC6 ZNF655 CYP19A1 KDM6B PTK2 CRKL PIK3R4 TMX3 RRAS2 NDRG2 PROC STAM CHKA MEF2C PTTG1 DUSP6 PAX6 B3GAT3 IRS1 SNCA LAPTM5 CCNK PIM1 CXCL10 SHH YWHAG EIF4E DENND3 NFATC3 FNTA DSE GNB2 ZFP30 IGFBP3 NFIC MAP3K12 PELI1 ARRDC4 FLT4 MAPK9 TIAM1 TOPBP1 ICAM1 TPD52 PLCB1 SNCB TNIK MDM2 NRXN3 NOD1 CSMD1 BRAF MNT PIK3R5 FLNA TTK QTMAN GREB1 SMAD2 PDPK1 ATF1 CSGALNACT1 PTPRJ ETS2 MCF2L2 CDK11B GPR141 RGS19 MAD1L1 PFN1 FOCAD APOBEC3F OGG1 PRKAR2B BNIP3 STX1A POLD4 TBXAS1 STXBP5 BNC2 BLK ALCAM TP53I3 PAK2 VPS13A C5AR1 NPM1 SH3BP1 MAPK10 CDK5R1 OGT ADORA2B PARD3 RORA PLAT TGFBI TNFRSF10D RPS6KA4 FCER1G AFF3 PML TAF1B SLC12A4 CEBPD TNIP2 SCHIP1 MED16 PIAS4 NTRK1 TRIP6 ZNF181 PRKCI PSMB9 E2F1 PLCG1 MAP4K2 CYTH1 PTPRG CCNB1 CCNE1 PLXNA2 CD34 CKM CD244 MPL TEAD3 PRKAR2A KCNMA1 GNG2 APOL4 SOCS2 SKAP1 GMDS TSC22D3 CREB1 GLIS3 NIN PRDM14 TDP1 ZDHHC14 ARFGAP1 STAM2 PLXNB2 ZNF510 RRM1 GADD45A SGK1 MTA1 LMTK2 RASA3 RAP1GAP2 DDX50 ABCA7 CAV1 MAPK13 AHI1 FNIP2 BUB1B PPP1R2 ELF4 TP53BP1 UTP14A BST1 PLAU TRPV4 PPM1M AKT2 MAP2K7 FBXO5 ROBO1 LY96 PROS1 UBE2I ST6GAL1 SNX30 ST7 EREG EFCAB5 DTX3L PPP1R14A BTG2 FKBP5 CGN VAV2 PRKD1 ERC1 GPCPD1 FLT3 CDH2 SPIRE1 MAPK8 RALGAPA2 ACVR1B IFNA2 NKX3-1 TLR7 GPC6 DOCK10 EPHB3 ZNF184 HLA-DPB1 LTBR E2F7 PSTPIP2 CACNA1A COPS5 NKIRAS1 LIMCH1 ZNF550 PAK1 PPIA HBEGF RBPJ PRKCE LITAF SRGN TPRG1 DENND1B YWHAQ ZNF175 ZFP36 TRPC1 RNF144B MAP1LC3A BORA TESK1 NLRP2 RBFOX3 GSK3A PTP4A2 HS1BP3 FBLN2 NLRC5 XPA ACSL5 ZNF490 SMAD7 CDC42SE2 CELF1 GATA3 NCBP1 PPP2R1A DTNBP1 USP6 ERN1 SP1 IFIT3 ZNF273 FOXK1 SNAI1 ARHGAP22 LRCH1 PPP4C TLR10 TPD52L1 CAST CHEK1 ATR CTSH ANP32A GSTK1 FBP1 FSCN1 ACP3 HK2 SMOC1 PYCARD MAPK8IP3 MTSS1 TRPS1 STK24 ZNF23 ARHGAP26 IRF2 MS4A1 NF1 MSI2 BCL2L11 ARHGAP35 TRIM69 TNFRSF11B NTM SPECC1L NRP1 BCL2L14 SNX8 XRCC6 SEPTIN9 CD82 ICAM4 PPM1J ZNF879 PKN2 PLSCR3 TSC1 FGR PIAS1 PAX5 AIM2 EIF2A KIF2A FBXL17 CNIH3 ARHGAP32 DAPK1 PIP5K1C MMP9 ALOX5AP IDO2 CDK5RAP2 HSP90AB1 BIK SERPINB5 SAMD4A CHUK ZNF8 RPTOR EIF4EBP1 EPOR ITGB7 ZNF713 SIK3 SPIDR BNIP3L SLC6A6 CNR1 PTPN3 ATF4 RAD51B BAG3 PACSIN2 ZNF33B ETV7 ATRIP AGAP1 DUSP11 NRIP1 HSPD1 RPS6KA2 SELPLG CDK12 SIRT6 KRAS NQO1 FST LYL1 TBC1D14 FNDC3B PER2 HNRNPM HRAS MAPT ARHGEF3 MEF2D HLA-DRB1 EGR1 PRDM1 ZNF878 BCAP31 TNK2 TNFRSF8 CDK5 MRC1 KRT1 PMAIP1 MIPOL1 BCAS3 SIL1 CD86 ITGAM NDRG1 FDPS LAMA2 ARAF SIRT2 MAML3 WEE1 TAB1 SYK ATF2 ANGPT1 TIMP1 PIGR PRKAR1B TCF7L2 TLR9 SH2B3 CHD9 CAMK4 DCN PRKAA1 LAMA3 RPS6KA5 NEO1 ARHGEF6 SLA HNF1A E2F6 AMOT MYC ZNF226 CCL3 SH2B1 FAM171A1 PLEKHG3 FBXW7 LTBP1 ARHGEF10L ARSG TXK DST SNRK KRT8 CASP7 FCER2 SMG1 SEMA4B ELP3 MATK GNAQ IRS2 ITSN1 DVL2 ID2 MAP3K7 MAPKAPK2 EIF4G2 MRPS27 FILIP1L PDE4D GEM HLA-B PGK1 EML2 CSNK1A1L NFYC MAP2K3 PPP2R2B PER1 ZNF619 BCR RAPGEF4 SLPI BMP2 STK17A USF2 TCF4 PPP1CA ILK MKRN1 NAV2 MRPL27 GFI1B PPARA CTNND1 RAN ZNF407 USP34 NR2C2 MPZL1 MGRN1 CD74 MAP2K4 CBLB EPS15 HSP90B1 ARHGAP31 KIR2DL1 INPP4B HLX NFIA TAB2 BIRC5 AKAP6 HDAC7 E2F4 PRKAB1 SHC1 ZNF235 CRADD ZPLD1 EPSTI1 ANKRD28 VRK1 RPS6 TSHR NR4A1 VASP RASGRP3 SH3RF1 MET ZBTB7C GSN MAP3K4 SIK1 SKI FAS MYO3B NABP1 ETS1 FOSL2 TENM4 YES1 ZNF227 GATA1 ELMO1 PTPN5 SORBS3 DYNC2H1 CCDC88C CASP1 RPL10 ARRB1 ZCCHC2 CUEDC1 ZNF460 HDAC3 PREX1 HLA-A CCN2 CAMK2G PPFIBP2 SNRNP27 UBE2F TLR8 CSF1R GRB7 MAPK1 CHEK2 RASGRF1 SOCS3 TNFRSF1B MAP3K3 HSPA1B ATL1 GPNMB IGF1 RPS6KB2 LATS2 TICAM2 RBL1 PKD2 MCL1 CREB5 IFNLR1 MITF VCL DDB1 WRN BMAL1 CXCL2 THAP12 IKBKE USP7 RICTOR RALBP1 SMAD3 MYH9 ATP6V0A1 SPI1 GNG4 ZNF786 MAPK7 USP10 CXCL3 BMPR2 CCNY TP53INP1 HPCAL1 DIS3L2 ZNF155 PTPN12 HMGB2 ANK3 DRC8 ENC1 CCL5 PSD3 ABI1 ITGB8 ID1 PRKD2 ZNF337 PIK3CG TFDP1 FER NFKBIZ PNKP MPRIP BIN1 RBMS1 FBLN1 EIF2S1 MELK SPP1 KALRN FLT1 SMG6 CD180 ITGA4 NR3C2 CSRP1 PTPN2 SOS1 KAT5 ZNF669 DOCK1 DAP3 BUB1 OASL RECQL5 CCL4 FRK EPHB4 FKBP8 SLC1A2 CDH23 MYEOV CDKAL1 PTPRA SFSWAP RPS3 LRP1 PAK6 CDC14B USP4 RPS24 SND1 PPP2CA ULK2 GDF15 PARP14 TLN1 KPNB1 IL16 ERAP1 RBBP8 PRPF40A CDK1 CDC25C DUSP22 ZNF79 EVL ERRFI1 CNKSR1 EHMT2 VTN SLC1A3 ADAM15 RHEB DERA NAALADL2 IRAK2 SOCS5 SOCS7 TANC1 NUP210 CDH1 GRAP2 TNFSF10 LIMS1 ZNF25 KLF5 PRKCB BMX TSPAN14 NFAM1 RUVBL1 PHF2 NLK GML CCL2 MAP3K2 IGF1R METTL8 PTHLH CTSB SOCS6 MST1 RAP1A GRM5 CD226 STXBP1 GHR MCM3 TGIF1 PSD4 RPS6KA1 ENTPD1 NAIP ITGA2 FOXO1 ERBIN A2M DAG1 HOXA7 RBM19 TNFSF8 PGPEP1 EGLN3 CSK STEAP3 DUOX2 ZMAT3 TACC1 PXDN CD5 EPHA4 IPCEF1 ARHGAP5 PHLDB2 MX1 NF2 SOCS1 IL12A HDAC4 F3 FOS NRCAM BTN3A1 RTTN YWHAE NOTCH3 CASP6 CFLAR CDC25B NFYA IDO1 GABPA PLCE1 PPP3CC GDNF KLRK1 LIF BACH1 MCM7 GNA14 NAV3 PIEZO1 TNIP1 MED15 NFATC1 AIFM1 TAOK2 SLC2A1 MEN1 SH3BP4 LPP HLA-F ELP1 LMBR1 ZNF608 OSBPL8 CYP27B1 IL4R TP53BP2 CCSER1 TUBGCP5 ZC3HAV1 SUGT1 LTF RHOG RASAL2 RYK HIC1 DUSP3 ATP13A1 PKN1 EHF GSK3B BTRC KMT2B MZF1 DOK4 TIMP3 EGR2 SYT1 SAA1 MIDEAS PAK4 ERCC5 HK1 KAZN RNF213 S100A10 MAP3K11 POU2F1 PIK3R2 NBN RNLS DTWD1 FANCG RPS6KA3 SP3 ZNF778 PARK7 TRAF2 PGS1 PINK1 POLE ZMYND8 CD247 ASCC3 RASSF2 PURA PDIA3 MGMT TMEM204 PTPN18 LRRK2 STOML2 OAS3 TEC VAV1 SIPA1L1 PTPN11 MADCAM1 TBX21 SUB1 TAL1 KCNN3 JAK2 TMTC2 NINJ1 CCDC6 DDB2 HRH1 CTTN NRXN1 PTMA WNT1 IL1RAP CASP5 GCNT2 ZNF585A XYLT1 UBE2H FZR1 GNA12 PPM1B DNAJB12 RASA1 VOPP1 PFKFB3 IFI27 GBP1 GORASP1 DNAJA3 ZBTB16 CD47 RAPGEF2 ARIH2 LPL NR4A3 MAPKAP1 SNAP47 ACTR2 ABLIM1 NCOR2 PPM1H DEPTOR PIP4K2A MINK1 CMIP PKIG TUBB KPNA2 BCL2L1 MYO1B CDKN2C DAB2IP RAF1 SFN CDC42EP3 RBMS3 BST2 BMP4 CEMIP2 CMTM7 GCK PIK3CB TJP2 MSGN1 RFX3 LIMK2 GM2A HDAC9 PRKRA NEK6 CSF1 IFI6 DCUN1D3 CNOT12 ARRB2 DDR2 PANK2 ABCB9 EDEM2 SASH1 TTC7B ELF1 FLI1 CASP9 MED14 BTN2A2 PPP2R5D FES HLA-DMB STK11 ANXA2 RASSF5 COL18A1 TYRO3 MACF1 HDAC2 VRK2 PRKN GCLC FHAD1 NFIB MID1 SPIB PTPN22 GLRX SHANK2 DAPP1 INTS7 EIF2AK3 RBP1 RET HHAT FNBP1 CDC42BPA BIRC3 TRPM6 LDLR ITGB5 MGAT1 NRAS CPQ KDM2B SERTAD1 ARID5B IL6 ZBTB20 HSP90AA1 PPM1D TUSC3 SDC4 RERE ABL1 WASF1 EMC2 ATG4C SQOR ARHGEF2 H2AX ADAM19 ARHGAP10 FCGR2A THSD7A CSNK2A2 ARID1A ERCC6 PCBP3 DLL1 HIPK2 ERGIC1 GAB1 PRKAR1A PIN1 RAP1B RPA1 SMCR8 CSNK1E ZFP1 BAD MPZ FCHSD2 ZNF148 SIRT1 PTPN1 ACER3 MS4A2 CDYL COBL ARHGEF12 SIPA1L2 FHL2 PDGFRB FRMD6 LRRFIP1 CCL22 GAS6

Column: 12864_2021_7909_MOESM6_ESM.xlsx-Sheet1-Gene
Caption: groups in the Human Blood Atlas are found in the supplement (Tables S4, S5, **S6**)  Additional file 6: Table S6. IEI Candidate Genes with Average in Myeloid Cells > 1 TPM Filter
Genes (1516): TFDP1 IL15RA TIAM1 RFX3 PTP4A1 CCL2 RHEB JUND CDK12 IKBKE TRIM21 NCK1 TERF2 C5AR1 IFI16 IMMP2L SELPLG EHD1 RAN FMR1 RUNX2 BANP MAPKAPK2 XRCC6 DOCK5 ITSN1 CCDC91 MED28 USP9X AKAP8 CD274 F5 SH3BP1 MAP4K2 TAB1 ZNF333 NLK MSH2 ETS1 PFKFB3 BTG3 CD82 CDK14 F8 PPP1R12A CTSD RECQL5 HLA-DOA CEBPD PIK3CG PPP2R5C H2AX STAM KPNB1 NOLC1 MCPH1 TSC2 PTPN22 MDM2 VPS8 IFIT3 PGPEP1 PEBP1 TRIB3 EP300 NFATC3 KDM4C DENND1A SESN1 GOLPH3 IRF2 GFAP HM13 SMARCA4 MBP TIAM2 AMPD3 GPCPD1 MAP3K11 H2AC20 EIF3H RAP1GAP2 DUSP11 ZNF268 ZNF550 ARSG KAT6A PSTPIP2 TFEB PPM1B FCGRT CEMIP2 GAS7 CAST PARP14 PA2G4 PIK3R5 MCTP1 ETV7 PGK1 PPP2CA RAPGEF1 G3BP1 XPA CDC42SE2 MERTK NOTCH2 BCAP31 KPNA2 HLA-DRB5 SLCO3A1 ITGA6 PIK3AP1 ITGAV TLE4 SGK3 NCOA1 VOPP1 TPCN1 BMI1 NCK2 HERC1 UBR1 ITPR1 ZNF589 CCNY CTNNA1 RB1CC1 GSTP1 ZMIZ1 SUB1 MRPS27 TUBB DTNB RPS6KA5 TAX1BP1 SNRNP27 RPS6KB2 WASL ALDH1A2 EIF4E XXYLT1 CCM2 UQCC1 CDC42EP3 MVP TNFSF10 RAP1B BLVRA FCER2 ZNF79 CISH ADD3 LDLR PLSCR3 MAP2K1 PTPRE CXCL8 NCBP1 TICAM2 COPS5 MDM4 MRPL27 FOXO3 HGF VASP BORA PSMB9 PTPN6 TRAF2 YWHAG STK11 NFIA RREB1 IQGAP1 BIK KLRC1 RAC1 OAS3 NQO2 PRKCZ USP10 PDIA3 CCNA1 IFITM3 DHRS3 EI24 FES RCC2 MPG HLA-DQB1 PPP1R2 MEF2C HLA-DQA1 KLF2 ZNF613 TNIP1 NUP210 KYNU RPS6KA1 IQSEC1 ARB2A LAP3 DSE KLHL6 PDE7A FBXW11 SSH1 PPP1CA PIAS3 GPD2 OAS2 NDRG1 SLC37A1 GSN HLA-DRB4 CFL1 PHACTR4 RACK1 DUSP1 CD69 KIF2A FLNB NR1H2 YES1 NINJ1 CD33 HCFC1 RPS24 IFI6 BCL2A1 RPS6KB1 IL1RAP SSBP2 S100B CSF1 GADD45B PYCARD CD4 SIGLEC10 PCBP4 DCN MAVS TSC22D3 PIM2 HLA-DPA1 TRIAP1 CBL CCR7 PTP4A2 NCOR2 CLC CYTH1 NMI TSPAN3 CASP2 BNIP3 PAG1 ENTPD1 NEK7 MAP3K8 PIK3CA CASP6 BTG2 PTMA CDC37 GALNT10 NUAK2 IRF1 ACSL5 PRDM1 DENND3 ERBIN CRK CREB5 SPIDR SLC6A6 ZNF599 PAK2 RRM2B SRGN GRB10 TBP DBI ARRB2 PTK2B ZNF235 FHL2 LPP FCGR2A ARHGAP1 QTMAN TNFRSF10A DNAJA3 TSC1 RHBDF2 PANK2 PTGS2 ZNF148 STK17A JMJD1C MTSS1 CANX EIF2S1 CCNB1 RARA DNM2 PPP2CB DAPK3 ZNF302 CDK5 ZNF746 MPRIP HDAC1 ACER3 GNA15 ARID1B IL16 NIN RDX CTNNB1 GRN SEMA4D RYK MRE11 KDM1A INPP5D EIF4EBP1 CTSH NKX3-1 HS1BP3 TXK HSF1 RTN4 MAP2K5 METTL9 MAP2K2 ZNF12 ZNF181 MS4A2 CCNG1 RCHY1 ICAM1 OSBPL8 FTO RBMS1 S100A11 OSBPL9 HLA-E FKBP1A FRMD3 ELF1 RIPOR2 ZNF331 STK10 RAD1 DPM1 UBE2H MAPKAPK5 ENPP2 UBE2L3 MAPK1 ATF2 CD68 DCP1B ZNF764 ZFP36L1 PPP1R15A ALPL ZNF222 IQGAP2 CLIC2 SEMA3C CDKN2C PLCB2 SPAG9 SOCS4 TGFBI CSGALNACT1 SULF2 PLD2 ELL MAP3K1 PRKAB1 VRK1 CELF1 STK38 CASP7 DDX60L ATG7 RHOF PPM1A POLA2 HIVEP1 CCDC88C ARHGAP10 KTN1 CCR1 PPP5C UVRAG CTSB SNAP47 USF1 HIPK2 PRMT5 RPL13 HCK GPR132 ADORA2B EIF2AK2 NEK6 TRAF5 FEN1 RAF1 DAP3 HLA-DPB1 CEP85L SOD2 ING1 OSBPL3 RASGEF1B RUVBL1 TMX3 HNRNPUL1 HLA-F SMAD1 ARRB1 CMTR1 PARP1 RHEBL1 ZNF33B PREX1 SMPD3 HPCAL1 NFYB USP34 KDM5A CD47 SMAD7 PPP1R9B PMP22 PACSIN2 GNB2 ITGB7 CD44 BCL11A FRY TAF1B UBE2I DERA SIL1 VPS33B LRRFIP1 NFAM1 MAP1LC3A CSNK1D PPIA DNM1L TNIP2 JUNB CD83 HDAC4 MCL1 TLE1 TP53BP2 MYC TRIM25 DMAP1 COPS6 TNFRSF10D HSPD1 RERE KHDRBS1 OXSR1 EPSTI1 TGIF1 HLA-A EARS2 CAMK2G FDXR ELAVL1 N4BP1 HDAC3 TXN FPR2 MAPK3 FDPS BNIP3L CTNND1 NUP153 ZNF84 MAP4K4 CRKL ZBTB7B TYROBP ISG20 ZNF417 CDKN1A RASA3 ZNF510 PAK1 ERCC5 STAT4 TLR7 ATP8B4 CEBPA SQOR SLA MYB ACP3 NUMB RPS19 ALCAM CSRP1 ARIH2 DTX3L SMCO4 MBNL1 DUSP5 PDLIM5 S100A2 CHUK GNAI2 YWHAE SELP MAP3K4 GSK3B TIPE1 BCL2L1 ERN1 MX1 ZNF230 CXCL1 SH3TC1 PIM3 S100A9 DOK1 PSD4 ZNF786 GRK6 AREG TCF7L2 FAS SYK DIABLO MAP2K6 FAM111A NHERF1 VCL C4BPA ZC3HAV1 TACC1 CDC25B HK2 BCAT1 APH1A ETV3 FCHSD2 GRK2 SP140L DAPP1 DYRK1A SUMO1 ARHGEF3 CSNK2A1 GIT1 ARHGAP25 MGRN1 PRKAR2A IER5 BCL2L11 DYRK2 FRS2 ANKS1B MAP2K4 CAB39 PRR5 GFI1B ZNF25 RAB3GAP2 OTUB1 TDP1 ANO6 DBNL CCL4 KDM2B IL3RA GLRX HMGN1 LITAF INTS7 ZMYND8 CCNG2 BST2 HLX DUSP3 PLXNC1 PDPK1 OGT BAX IFI27 IRF5 TBXAS1 FOCAD CHST15 SMAD2 UBA52 SYNE2 DIPK2B ACTR2 ALOX5AP PKM CSNK1E NDST1 KAT5 HMGB2 GTF2H1 DTWD1 BAG1 SPI1 RBBP8 CDK16 XPC PGS1 SUGT1 ARHGEF2 EPAS1 FER TNFRSF8 TRIM28 ADAR CHD2 GLIPR2 SLC25A37 CCRL2 APP HDAC7 IL27 CSNK1A1 GRAP2 RAP1A PRPF40A RXYLT1 ATF3 FNBP1 METTL8 TNFSF13B RHOG TBCA LIMK2 BTN2A2 PARP10 ATF1 THADA ZNF419 GNG2 GATA1 CASP4 RASSF5 LTB FOS KHSRP DIS3L2 MAP3K2 CTCF CDK6 DNMT1 BTRC IFI35 BMAL1 PML VRK2 JUN STK40 RAD51B IDO1 ANGPT1 CDC14A GPR141 ZNF669 AKT1 ARID1A ZFP36 SEPTIN9 CASP3 IFIT1 PLAC8 USF2 ASH2L PPP2R5A YWHAB ULK2 HLA-B GSAP KLRD1 PRKAG2 AMBRA1 BRAF LAPTM5 DUSP7 MGMT RNF11 FOSL2 MAF CDK2 RCAN1 DHX58 HTRA2 LASP1 NF2 FNDC3B EZH2 TNFSF8 RHOA CCR5 MAPK13 TLN1 TSPAN14 S100A4 ARHGEF10L SH2B3 PLSCR1 ERCC1 ITGAM SMG1 MAX VWA5A MYOF AIFM1 MAPK9 PIAS1 CDC34 ZNF124 VAV1 TLR2 SIVA1 PPP1R14A TLR1 SIRT6 CD48 TNFRSF10C SQSTM1 TUBA1C CCR3 ILK TLK1 ACP1 UIMC1 HSP90AA1 SEC14L1 ACVR1 CDKN1B FYB1 CFLAR PTAFR SEMA4B RAPGEF2 NME1 UBB MAPK7 NEDD9 MAF1 NABP1 HNRNPU TBC1D14 FAF1 MACROD2 PINK1 PPP1CB SPATS2L STK3 EML2 PRKAA1 MOB1A EMC2 ESYT2 GORASP1 FBXW7 HIPK3 S100A6 HIF1A WARS1 GTF2I TBL1XR1 MYO9B VHL RNF216 RABGGTA IL4 CALR ARHGEF7 HMGB1 RACGAP1 KDM6B BTN3A2 PCK2 DDX50 ZNF354A MAT2A DUSP22 DGKG SPIB ZBTB20 MOV10 PIAS4 PDK2 CYLD ST6GAL1 ERAP1 ELF4 FYN ZBTB16 GAB2 HBP1 PKN1 BTN2A1 POLD4 FOXN3 CYTH4 GPX1 MGAT1 GALNT2 JAK2 LIPA ZNF140 KSR1 BID GNA13 TOP1 KAT8 INPP4A CBLB KLF4 XRCC5 CTSG CUX1 GBP1 UBE2F EPB41L2 RPS27A NSMAF ABCA7 CASP5 ACTA2 IL4R EEF1A1 AFF1 CDK11B CRADD FGR STK24 ERCC6 ELK1 CCDC12 CAPN1 ZNF263 FKBP8 PPP2R2A P2RY6 CD74 DPYSL2 AHI1 FRMD4B LATS1 HSPB1 DAAM1 TEC PDK1 RNLS RB1 TRAF6 ZNF778 RASGRP3 MMP9 TLR10 RFTN1 KLF6 MAPKAPK3 SCAF11 RSAD2 CYRIB ARHGAP24 PTPN2 ZNF713 BHLHE40 CD14 ARAF TTC7B GSE1 RAB31 TNF MARK2 HSP90AB1 TLR8 STOML2 ACVR1B RRAS NFKBIZ TRADD RIN1 VAC14 B3GAT3 EXOC6 TRPS1 TRAPPC9 NFATC1 CD93 RANGAP1 SH2B1 ATG4C BRD8 RBM47 PER2 MED15 IL18 CD180 CHN2 PHACTR1 CDH13 PLAUR ASAP1 MAML3 RIPK2 RASSF1 PIK3CB PPP4C TNFRSF10B SKAP1 PLEKHA2 PRKAR1A PEA15 ECE1 CDK7 SRPK1 SND1 ARFGAP1 MTHFR INSR RAD9A DVL2 PDE4B CDKAL1 FURIN PTTG1IP LGALS3 SGMS1 MICAL2 CCND2 TXNRD1 GABPA ZNF41 ZNF879 COP1 NCOA3 ZNF81 MAP2K3 MYLK NR1D1 ZNF267 HDAC2 PPFIBP2 NEK9 DAPK1 KIT FOXJ3 MAP3K3 FCER1A CTBP1 BIRC3 PCNA MYH9 ITGAX EPS15 FLT3 PRKACA THBS1 FRYL MPZL1 SNX8 NFIC CSNK2A2 RBX1 PTPRJ AXIN1 TNS3 VCP NRAS ARHGAP15 AEBP2 NLRC5 MED4 HLA-DMB PPP3CA HLA-DRB1 FLNA PTPN11 ZNF226 PRP4K BTG1 CUL1 CMKLR1 TNFRSF1B NKIRAS1 PRKCH CCAR2 FHIT IL13RA1 CHEK2 VCAN PIK3R4 PMAIP1 GZMB NAIP CDKN2A WASF2 FGFR2 AP3S2 SPECC1L PXN CCNK APBB1 DDB1 FNTA FLI1 MED16 MAPK10 RPL39L ANKRD44 RUNX1 OASL OSM SVIL RPS6KA2 PLB1 PIEZO1 MAP3K20 FGGY TGFA ADAM15 APOBEC3D KCNJ15 ZNF655 ZNF184 STXBP5 ACTN1 NUCLEOLIN SCARB1 HNRNPR ATP6V0A1 RPS27L TNIK SPP1 NDRG2 UBE2N ZNF721 CASP1 ITPR2 BCAS3 CDC14B PSEN2 MKRN1 VDR PTPN12 RIN3 DUSP6 SP2 RNF8 GPATCH2 ELMO1 TCF12 TNFAIP8 RPL10 YWHAH CDK9 NFYA TNK2 CMTM7 KLF5 CCNH GNAS EZR GATAD2A SOCS1 AKT2 MKNK1 AURKA MAP4K1 RSF1 ZNF107 SLC12A4 H2AC17 MYCBP2 EPOR GNAQ ITGAL PNPLA8 CHI3L1 SP1 PTPA TBC1D1 SLC8A1 IL15 STAM2 SIPA1L1 BBC3 ZNF227 GPR107 RIPK3 SGK1 RNF213 ARID3A PPM1D PECAM1 BACH1 SERPINB1 ITGB1 ASCC3 DNAJC5 MRTFA CAMK2D WNK1 CREM RNF144B S100A10 PLK3 PSMD1 TLR6 GNA11 PDGFA ATL1 PARP9 ECSIT NAA35 GAPDH NBN PRKCB CDK4 CD36 ZNF596 MAP3K5 ZNF398 PPP3CC CREB1 OGG1 GRAMD1A CCR2 LY96 MAPK14 AHSA1 RCN1 BCOR MAFG ZNF200 TIMP1 THAP12 ITGB8 EIF4G2 RASSF2 PNKP MCM7 MKNK2 NTRK1 HOXA9 STAT5A SFSWAP ALOX5 GRB2 XAF1 DOCK10 TRPM6 SH3BP5 GRK5 KLF11 GM2A EXOC4 ZNF343 HDAC9 MAD1L1 BTN3A1 TRIM56 ANP32A STAT6 CKS1B DTNBP1 GMDS ARRDC4 SYNE1 ID2 HDAC6 PRKAR1B ZNF337 AKAP13 ITGA5 TCF4 PIM1 PLXNB2 LRP1 FUS YBX3 FBP1 TERF1 SUSD1 LMNA CUEDC1 CDYL PKIG CALM2 TKT GNAI1 EPS8 TLR4 LYN CAV1 SIAH1 TENT4A ZEB2 MCM3 ARHGEF6 SCAPER HSP90B1 FOXP1 HSPA1A LTBR LHFPL2 CD86 NIBAN1 CSNK2B LIMK1 AHNAK CDKN1C YY1 KMT5A CSF1R ZNF155 STAG1 CDC50A TBC1D5 PRKRA TNRC6B BAK1 VMP1 CTSL CHD9 SLPI SMC3 UTRN NSD1 PTPN18 SMYD3 DDIT4 SKP2 MR1 GPR146 CD28 FNIP2 GNB5 RAD50 MAST4 APEX1 TTC1 APC TAGLN NCOA2 CSK MARCKS HNRNPK PHACTR2 ZNF689 UPP1 SAMSN1 CD58 PWP2 RRM1 EPB41L3 SNRK ENC1 BIRC2 ST3GAL2 VPS53 MACF1 PELI1 PSEN1 RAD18 CHKA ARHGAP26 NFYC FKBP5 ADRB2 APOBEC3F TAOK3 PRDX1 SERTAD1 ANKRD11 DMXL2 RPS6KA4 PTPRA JADE2 PRKD2 SERTAD2 RPA2 TXNIP FCGR1A PTK2 RBM19 FBXO5 HLA-DMA KLF7 CAPN2 TAB2 XPO1 CDK5RAP2 GLS CALM1 PIP4K2A RASSF4 ETS2 RUNX3 PIK3C3 ADAM19 MAPKAP1 MAP4 GAB1 BST1 FANCG GSTK1 EIF4B HMOX1 LRRK2 PLEKHG3 MED14 SIRPA ARID5B EVL IGF1R PFN1 ITGA4 LIMS1 ARHGDIB ZNF169 DAB2 YWHAQ KEAP1 TLR5 BECN1 SIRT2 DNAJB12 ENOX2 RGS19 BCL6 PPP1CC PPM1G ZNF254 POU2F2 ARHGAP12 LIMD1 DUSP10 RPS3 RPS6 DDB2 IPCEF1 RBPJ CAT IGF2R FBXO11 CCND3 PHB1 RALBP1 ICAM4 VGLL4 PARK7 KRAS TCEAL1 CD2 TCF7 LTF APOL6 NR4A1 ANXA1 TOX2 NME7 TAFA2 PLA2G4A SORBS3 AEN BARD1 E2F3 EIF2A SESN2 TRAF4 PPP2R5D SOCS3 PPM1M USP7 ZNF567 PPP2R1A ACTA1 OPTN CEBPB ANXA4 RXRA IL1B AIM2 HMGA1 LCP2 SMC1A UTP14A RHBDD2 E2F4 ELP3 SH3RF1 SHC1 CDH23 CD244 TP53I3 PERP VIM MAP3K7 DRC8 ABLIM1 UBC MGLL ZNF529 PIN1 ROCK1 EGR1 DAXX CASP8AP2 HNRNPM RIGI GADD45A CREBBP SP3 PDE4D CDC42 PLD1 AKAP12 USP4 ANKRD28 EBI3 HK1 MLH1 PTPN7 CCL5 NPM1 TOLLIP RICTOR BTBD1 ST3GAL1 PCBP2 EIF2AK1 MARK3 POU2F1 PPARA APAF1 ATP13A1 GNAI3 IFITM1 EIF2AK4 FAM78A SNCA NOD1 GNA14 CDK19 RPA1 RALGAPA2 ZNF585A YWHAZ CPQ PPP6C RAD17 FCER1G BCL3 BIN1 CD247 ABI1 PTTG1 BAD ATF4 STRADB CASP9 ERGIC1 MEF2D ELP1 ADCY7 NRG1 DYM PKN2 RPS6KA3 CPEB4 MAP4K5 USP1 PLAGL1 MITF SOCS2 HLA-DRA EDEM2 NCOA7 TBC1D31 TP53RK PON2 PLEKHO1 PALLD SDC2 PTPN1 CLEC16A LYL1 DAPK2 DIAPH1 ETV6 DPYD NR4A2 TP53INP1 NR3C1 MARCHF1 ANXA2 CXCL10
